Source: Rummagene, which extracts columns of genes from supplementary tables. Genes are given as human symbols even where the study used another organism, and not in the table's order.

Genes (9): BCL6, CD4, CD8A, FUT4, MME, POU2F2, PTPRC, SDC1, TNFRSF8
Column: v1.xml-Table_1-Antibody

Genes (7): FUT4, MME, PAX5, PDLIM7, POU2F2, PTPRC, TNFRSF8
Column: v1.xml-Table_4-Antibody

Paper: PMC6437677
